Paper: PMC12284360
Gene lists read by software from the paper's tables and supplementary files (Rummagene). Names were converted to human gene symbols, whatever the organism studied; row order is not kept.

Column: mmc3.xlsx-Sheet1-Unnamed_2
Genes (6): BRAF KRAS LZTR1 NRAS PTPN11 RAF1
